Source: Rummagene, which extracts columns of genes from supplementary tables. Genes are given as human symbols even where the study used another organism, and not in the table's order.

Genes (6): PTPN11, KRAS, RAF1, LZTR1, SOS1, NRAS
Column: jfda-27-03-805.nxml--B
Caption: Whereas, the E.E% for the VI for the above formulation was 83.35 ± 5.61 (**Table 2**)  Batches of Nanoparticles with different polymer concentrationsNS1NS2NS3NS4NS5NS6

Paper: PMC9307041
